Gene lists read by software from the paper's tables and supplementary files (Rummagene). Names were converted to human gene symbols, whatever the organism studied; row order is not kept.

Genes (853): AARS1, ABCF2, ABHD12, ABRACL, ACAT1, ACLY, ACSF2, ACSF3, ACTR5, ADAR, ADAT1, ADI1, ADRM1, AFAP1, AGFG2, AGR2, AGR3, AHDC1, AHR, AIP, AKAP1, AKAP8, AKAP8L, AKR1A1, AKT1, ALDH18A1, ALDH5A1, ALDOA, ALG13, ALG3, ALKBH5, AMBRA1, ANAPC16, ANAPC7, ANKHD1, ANKRD17, ANKRD50, ANKRD52, ANLN, APIP, APPBP2, APPL2, ARFGAP1, ARFGAP2, ARFGEF3, ARFRP1, ARHGAP12, ARHGEF1, ARID2, ARL2BP, ARL3, ARL6IP4, ARMCX3, ASMTL, ASPSCR1, ATOX1, ATP2A2, ATP5F1C, ATP5MF, ATP6V1C1, ATP6V1G1, ATP6V1H, ATPAF1, AURKA, AVEN, BAG1, BAG3, BAG5, BAZ1B, BAZ2A, BCAP29, BCAS1, BCAS2, BCKDHA, BCLAF1, BIRC2, BLOC1S5, BMS1, BOD1L1, BOLA1, BPNT1, BPTF, BRAF, BRIP1, BRIX1, BRPF1, BUB3, C12orf57, C17orf75, C1orf35, C2CD5, C2orf69, C6orf89, CACUL1, CALHM6, CAMK2G, CAMKK2, CAND1, CAP1, CAPZB, CASP6, CBS, CBX3, CBX5, CCDC117, CCDC25, CCDC6, CCDC97, CCNE2, CCNH, CCNT1, CCT2, CCT5, CDC16, CDC5L, CDK5RAP2, CDYL2, CELSR2, CENPB, CENPH, CERT1, CFL1, CGGBP1, CHCHD3, CHD4, CHKB, CHRAC1, CHTF8, CHUK, CIAPIN1, CISD2, CKAP4, CLIC1, CLIC3, CLIC4, CLNS1A, CLTC, CLUH, CMAS, CMTR1, CNBP, CNKSR1, CNN2, CNOT10, CNOT12, COASY, COG7, COG8, COIL, COMMD6, COMT, COQ8B, CORO1B, CORO1C, CORO7, CPNE1, CPNE3, CPSF1, CPSF3, CPSF6, CPT1A, CREB1, CRNKL1, CSRP1, CSTB, CSTF2, CSTF2T, CTTN, CTU2, CUL3, CXorf38, CYP51A1, DARS1, DCAF1, DCK, DCTN1, DCUN1D1, DCXR, DDA1, DDB2, DDX17, DDX20, DDX23, DDX24, DDX3X, DDX6, DECR2, DENND4C, DENR, DEPTOR, DFFA, DFFB, DGUOK, DHRS13, DHX36, DIAPH1, DIDO1, DLD, DLG5, DLGAP4, DNAAF2, DNAJB14, DNAJC12, DNAJC21, DNM1L, DNMT1, DNPEP, DOCK6, DOCK7, DPM3, DPYSL2, DSP, DSTN, DTWD1, DUS2, DYNC1H1, DYNLT3, ECT2, EDC3, EDC4, EEF1G, EEF2, EEFSEC, EFNB1, EIF2D, EIF3G, EIF4EBP1, ELAVL1, ELOC, EPC1, ERMP1, ESRP1, ESRP2, ESRRA, ETF1, ETHE1, EVPL, EXD2, EXOSC3, FABP5, FAM117B, FAM120A, FAM120B, FAM120C, FANCD2, FARSB, FASN, FDFT1, FHIP1A, FIG4, FIGNL1, FLAD1, FLII, FLNA, FLNB, FLYWCH2, FN3KRP, FNBP4, FNIP1, FOXA1, FOXP1, G6PD, GABPA, GAK, GAPDH, GART, GATA3, GBF1, GCFC2, GCLC, GDPD3, GEMIN5, GET4, GLCCI1, GLO1, GLRX2, GMDS, GMEB2, GMPPA, GMPS, GNA13, GNB2, GOLGA2, GOLGA3, GON4L, GPD2, GRB2, GREB1, GRHL2, GRPEL1, GSPT1, GSTK1, GSTM3, GSTO1, GSTZ1, GTF2I, GTF3C1, GTF3C2, GTF3C3, GYS1, HADHA, HAUS5, HAUS7, HDAC1, HDGF, HDGFL2, HDLBP, HECTD1, HERC5, HGH1, HK1, HLTF, HMCES, HMOX2, HNRNPF, HNRNPH1, HNRNPH2, HNRNPM, HNRNPR, HNRNPUL2, HOOK1, HPRT1, HSF1, HSPBP1, HSPD1, HSPH1, HTATSF1, HTT, HUS1, HUWE1, IDH3G, IKBKG, IMPACT, INF2, INPP4B, INPPL1, INTS1, INTS10, IP6K1, IREB2, IRF2BPL, IRGQ, IRS1, ISG20L2, JARID2, JUP, KBTBD2, KDM2A, KDM3A, KDM3B, KDM5B, KDM6A, KEAP1, KIF13B, KIF21A, KIFC1, KIN, KLC1, KLC2, KLHDC4, KTN1, LAGE3, LARS1, LAS1L, LGALS1, LIG1, LIN54, LLPH, LMNA, LRBA, LRRC41, LRRFIP1, LUC7L2, MACF1, MACIR, MAP2K3, MAP4K3, MAPK9, MAPKAPK3, MCCC2, MCM3, MCM3AP, MCMBP, MDC1, MED19, MED29, MEPCE, METAP1, METTL25, MGA, MGMT, MGST1, MICAL1, MID1IP1, MIOS, MISP, MKI67, MKLN1, MLPH, MLYCD, MMS19, MOB4, MPG, MRGBP, MRM3, MROH1, MRPL39, MRPL44, MRPS16, MSH6, MSRB2, MTA2, MTFR1, MTMR12, MTO1, MTPN, MVB12A, MYBBP1A, MYH14, MYL6, MYOF, MYSM1, NAA10, NAA15, NAA25, NADK, NADSYN1, NAIF1, NARF, NASP, NCAPD2, NCK2, NCOR2, NDC1, NDRG2, NDUFA10, NDUFA2, NDUFA5, NDUFAF4, NEDD1, NEK7, NF1, NFKB1, NFKB2, NHERF1, NHP2, NIBAN2, NME3, NMNAT1, NOC2L, NONO, NOP16, NOP56, NOP58, NOSIP, NPEPPS, NR2C2, NR2C2AP, NR2F2, NR2F6, NT5DC1, NTAN1, NTMT1, NTPCR, NUB1, NUBP1, NUDCD1, NUDT16L1, NUDT8, NUMA1, NUP153, NUP188, NUP214, NUP50, NUP62, OCRL, OGA, OPA1, OSBPL10, OSBPL2, OTUB1, OTULIN, PABPC4, PACS1, PALM3, PANK4, PAPSS1, PARD6B, PARK7, PARP9, PBK, PCBP1, PCF11, PCLAF, PCYT1A, PCYT2, PDCD6IP, PDE4DIP, PDS5A, PELP1, PES1, PEX11B, PFAS, PFKFB3, PGLS, PGM2L1, PGM3, PGP, PGPEP1, PGR, PGRMC1, PGRMC2, PHC3, PHF12, PHF5A, PHGDH, PI4KA, PIK3C2A, PISD, PKN2, PKP4, PLIN3, PLOD3, PML, PMPCA, PMS2, PNN, PNPO, POLA1, POLA2, POLE, POLE4, POLR3E, POP1, PPA2, PPCDC, PPIA, PPIG, PPM1B, PPM1G, PPME1, PPP1R3D, PPP5C, PPP6R3, PRDX1, PRDX6, PREB, PREP, PREX1, PRKAB2, PRKDC, PRMT1, PRORP, PROSER1, PROSER2, PRPF38B, PRPF8, PRPSAP2, PSMB7, PSMD10, PSMD14, PSMD2, PSMD7, PSMD9, PSME1, PSME3, PSME3IP1, PSMG1, PTCD1, PTGES3, PTPA, PTPN1, PTPN11, PTRH1, PUM1, PURA, PURB, PUS1, RAB13, RAB27B, RAB5C, RABGAP1, RAC1, RAD9A, RAE1, RAF1, RALGAPA2, RANBP10, RANBP9, RAPGEF1, RB1, RBBP7, RBFA, RBL2, RBM12B, RBM17, RBMXL1, RECQL, RECQL4, REEP5, RETSAT, RFC3, RILPL1, RIPK2, RMDN3, RNF213, RNF40, RNGTT, RPA2, RPL18, RPL24, RPL30, RPL34, RPL4, RPN1, RPRD1B, RPRD2, RPS25, RPS3, RPS3A, RPS5, RPS6KA5, RRAGC, RRBP1, RREB1, RRM1, RRP1B, RRP8, RSBN1, RSRC2, RTF2, RTN4, RUFY1, S100A10, S100A11, S100A14, S100A16, SAAL1, SAMD1, SAP30, SAP30BP, SBNO1, SCAF11, SCAF8, SCLY, SCRN1, SCRN3, SEC13, SEC16A, SELENBP1, SETDB1, SF3A3, SF3B5, SFN, SKP1, SLC12A9, SLC37A1, SLC4A1AP, SLC7A1, SLC7A2, SLK, SMAD2, SMC2, SMN1, SMNDC1, SNAPC3, SNTB2, SNU13, SNX1, SNX24, SNX27, SNX6, SON, SORD, SOS1, SOWAHC, SPATA2, SPATS2, SPC25, SPCS2, SPOUT1, SPTLC2, SPTSSB, SQOR, SQSTM1, SRBD1, SREK1, SRP68, SRP9, SRPRB, SRRM2, SRSF9, SSB, SSBP3, SSBP4, STAT1, STAT5B, STK10, STK38, STRIP1, STRN, STRN4, STUB1, STX16, SUGP2, SUGT1, SUPT5H, SVIL, SYMPK, SYNE2, TACC1, TAF12, TAF6, TAF7, TAGLN2, TANC1, TAOK2, TASOR, TBC1D13, TBC1D15, TBC1D2, TBC1D24, TBC1D2B, TBC1D4, TBC1D9, TBC1D9B, TBCC, TBCE, TCEAL3, TCEAL4, TCF15, TCP1, TDG, TDP1, TDP2, TDRD3, TDRD7, TDRKH, TEPSIN, TEX264, TGS1, THEM6, THNSL1, THOC6, THUMPD1, THUMPD3, TIGAR, TIPRL, TJP2, TK1, TLE5, TLN1, TMA16, TMED8, TMEM131, TMEM209, TNPO3, TOE1, TOP1, TRAFD1, TRAPPC6B, TRIAP1, TRIM33, TRIM37, TRIP6, TRMT10A, TRMT2A, TRNT1, TRRAP, TSEN15, TSN, TSPYL5, TSR2, TUBA1C, TUFM, TUFT1, TUT7, TXN, TXNDC17, TXNDC5, TXNL1, U2AF2, UBA6, UBE2O, UBE3A, UBFD1, UBR4, UBR5, UBR7, UBTF, UBXN4, UBXN7, UCK2, UCKL1, UGP2, UIMC1, UNC45A, UNC93B1, USP10, USP15, USP30, USP36, USP7, USP8, UTP20, VBP1, VDAC2, VDAC3, VEZF1, VMA12, VMP1, VPS13D, VPS26B, VPS26C, VPS37A, VPS4A, VPS54, WAC, WAPL, WASF2, WASHC5, WASL, WDFY1, WDR37, WDR4, WTAP, XPO1, XPO6, XRCC3, XRN1, XYLB, YES1, YTHDC1, YWHAG, YWHAH, YWHAQ, ZBTB1, ZBTB11, ZCCHC8, ZDHHC18, ZFPL1, ZMYM2, ZNF185, ZNF217, ZNF280C, ZNF48, ZNF618, ZNF668, ZNF7, ZNFX1, ZNHIT2, ZSCAN31, ZZEF1
Column: 41467_2023_39268_MOESM8_ESM.xlsx-IAA_Site_of_mod_on_proteins-Gene_names
Caption: We also performed in-cell cysteine profiling experiments by treating live HepG2 cells with NAIA-**5**  Supplementary Data 5

Genes (997): AAMP, AAR2, AARS1, ABAT, ABCF2, ABR, ACACA, ACADM, ACADSB, ACAP2, ACAT1, ACIN1, ACLY, ACOT1, ACSL3, ACTN4, ACTR3, ADAR, ADCY9, AFG2B, AGFG2, AGRP, AHCTF1, AHNAK, AHSA1, AIP, AKAP10, AKAP12, AKAP13, AKAP8, AKAP8L, AKAP9, AKT1, AKT1S1, ALDH16A1, ALDH18A1, ALKBH4, AMPD2, ANAPC7, ANKHD1, ANKMY2, ANKRD13D, ANKRD17, ANKRD27, ANKRD39, ANKZF1, ANLN, ANP32A, ANXA7, ANXA9, AP1G2, AP2B1, AP2M1, APIP, APPL2, AR, ARFGAP2, ARFGAP3, ARFGEF2, ARFGEF3, ARHGAP17, ARHGAP35, ARHGEF1, ARHGEF12, ARHGEF2, ARHGEF7, ARID4A, ARMC9, ARNT, ARPC1A, ARPC3, ASCC3, ASNS, ATAD2, ATF7IP, ATG2A, ATG7, ATG9A, ATOX1, ATP2A2, ATP6V1B2, ATP6V1C1, ATP6V1H, ATPAF1, ATR, ATRX, ATXN2, ATXN7L3B, AURKA, BACH1, BAG1, BAZ2A, BBX, BCAR1, BCAR3, BICDL1, BIRC5, BIRC6, BLVRA, BMS1, BOD1L1, BOLA2, BOLA3, BPNT1, BPTF, BRCA2, BRD7, BRIP1, BRIX1, BROX, BUB3, C15orf40, C17orf75, C1orf35, C2CD2L, C2orf69, C5orf22, C6orf132, CA7, CAAP1, CABIN1, CACYBP, CAD, CALCOCO2, CAND1, CAPZA2, CASP10, CASP2, CASP7, CASP8AP2, CBLC, CCDC177, CCDC25, CCDC42, CCDC9, CCT3, CCT4, CCT7, CCT8, CCZ1, CD2BP2, CDC16, CDC23, CDC37L1, CDK10, CDK5RAP3, CDKN1A, CELSR2, CENPC, CENPF, CEP170B, CFAP418, CFL1, CHAMP1, CHCHD2, CHCHD3, CHTF18, CHUK, CISD1, CISD2, CISD3, CIT, CLINT1, CLMN, CLTC, CLUH, CMTR1, CNBP, CNOT1, CNOT10, CNP, COG6, COG7, COL4A3, COMMD3, COMMD6, COMT, COPB1, COPG1, COPS3, COQ5, CORO7, CRACR2A, CRIP2, CRPPA, CSE1L, CSK, CSTF3, CTC1, CTNNAL1, CTPS1, CTTN, CTTNBP2NL, CUL1, CUL2, CUX1, CWC15, CWF19L1, CXorf38, CYP1B1, CZIB, DAXX, DCAF8, DCPS, DCTD, DCTN1, DCTPP1, DDAH2, DDB2, DDX17, DDX24, DDX39A, DDX3X, DDX43, DDX46, DDX54, DDX6, DECR1, DENND4A, DENND4C, DENR, DEPTOR, DERA, DFFA, DGKA, DGKZ, DHCR24, DHTKD1, DHX36, DHX37, DIDO1, DIS3, DIS3L, DMXL1, DNAAF5, DNAH9, DNAJC1, DNAJC12, DNAJC13, DNAJC30, DNM2, DNMBP, DNMT3A, DNMT3B, DOCK6, DOP1A, DPF2, DRAP1, DRD2, DRG2, DSP, DSTN, DSTYK, DTWD1, DTX3L, DUS2, DYNC1H1, ECD, ECPAS, EEF1B2, EEF1G, EEFSEC, EEIG1, EEIG2, EGLN1, EHMT1, EIF2B5, EIF2S3, EIF3B, EIF3C, EIF3G, EIF3H, EIF4G3, EIF5A, EIF5B, ELL, EML4, ENOSF1, ENY2, EPC1, EPPK1, EPS15, EPS8L2, ERAL1, ERBB3, ERBIN, ERCC2, ERCC4, ERCC6L, ERN2, ESPN, ESRP2, ETFB, ETHE1, EVPL, EXOC5, EXOC8, EXOSC2, EXTL3, FADS1, FAF2, FAM114A1, FAM53B, FANCI, FASN, FASTKD5, FBXO42, FBXO45, FCSK, FERMT2, FIGNL1, FKBP8, FLNA, FNBP4, FOXP1, FOXP4, FRA10AC1, FRMD6, FRY, FUBP1, GBF1, GCC2, GCN1, GDPGP1, GFPT1, GFRA1, GLCCI1, GLE1, GLTP, GLUL, GLYR1, GMPS, GNB1L, GNB2, GNL3, GNL3L, GNPNAT1, GOLGA3, GOLGA4, GOLPH3, GPATCH2, GPHN, GPS1, GREB1, GRHL2, GRPEL1, GSK3A, GSKIP, GSPT1, GSR, GSTK1, GSTZ1, GTF2F2, GTF2H1, GTF2IRD1, GTF3C1, GTF3C2, GTSE1, HADHB, HAUS3, HAUS7, HEATR6, HECTD1, HELB, HELZ2, HENMT1, HERC2, HGH1, HIPK3, HIRA, HLTF, HMGB2, HMGB3, HMGCL, HMGCR, HMMR, HMOX2, HNRNPA1, HNRNPA3, HNRNPDL, HNRNPU, HNRNPUL2, HPCAL1, HPF1, HPRT1, HSD17B4, HSDL2, HSP90AB1, HSPA8, HSPH1, HUS1, HUWE1, HYCC1, IARS1, IDH3A, IFIH1, IFT27, IGFBP4, IKBKB, IKBKG, IMPA1, INF2, INO80, INTS10, INTS11, INTS12, INTS4, IPO13, IPO4, IPO5, IQGAP1, IQGAP3, IQSEC1, IRF2BP1, ITCH, ITGB5, ITPK1, ITPRID2, ITSN2, IVNS1ABP, IWS1, JARID2, KALRN, KATNAL1, KBTBD4, KCNAB2, KCTD21, KCTD5, KDM2A, KDM3B, KHNYN, KIAA1210, KIAA1217, KIF1B, KIF20A, KIF22, KIF23, KIF4A, KIF5B, KIFBP, KIFC1, KLC1, KMT5C, KPNA6, KTN1, KYAT3, L2HGDH, LARP7, LARS1, LAS1L, LASP1, LENG8, LENG9, LLGL2, LMNA, LPAR2, LPCAT2, LRPPRC, LRRC47, LRRFIP1, LRSAM1, LSM5, LSS, LTBR, LTN1, LUZP1, LYSMD2, MACF1, MACO1, MAEA, MAF1, MAP2K2, MAP2K3, MAP3K2, MAP3K20, MAP3K6, MAP4, MAP4K5, MAP7D1, MAPK15, MATR3, MCM4, MCM5, MCM6, MDH2, MDM2, MED13, MED14, MED20, MED29, MED9, MEPCE, METAP2, METTL13, METTL16, METTL26, MFHAS1, MFN1, MGMT, MIGA1, MIOS, MIS12, MKI67, MLPH, MMACHC, MMS19, MNX1, MOCS3, MPI, MPST, MROH1, MRPL22, MRPL27, MRPL37, MRPL50, MRPS14, MRPS18C, MRPS6, MRTFB, MSH2, MSH6, MTERF1, MTFR1, MTFR1L, MTHFD1, MTMR1, MTMR12, MTMR2, MUC5AC, MYH14, MYH9, MYO19, MYO1B, MYO5C, MYO9B, MYSM1, NACC1, NAMPT, NAPA, NBEA, NBN, NCAPD2, NCAPH, NCBP1, NDC80, NDE1, NDRG3, NDUFAF5, NDUFB9, NDUFS1, NIBAN2, NIPBL, NIT2, NKRF, NMD3, NME3, NMRK1, NOL8, NOL9, NPM3, NR2F6, NRBP1, NRIP1, NSMCE2, NSMCE3, NSMCE4A, NSRP1, NSUN2, NSUN5, NTPCR, NUCLEOLIN, NUDT8, NUMA1, NUP155, NUP188, NUP210, NUP93, OAS3, OCRL, ODR4, OGFOD2, OGFR, OLA1, OR2M3, OSBP, OSBPL10, OSTF1, OXCT1, OXR1, PA2G4, PAK4, PALM3, PAPSS1, PAXIP1, PC, PCBD2, PCBP1, PCF11, PCIF1, PCK2, PCNA, PCYT1A, PDCD4, PDCD6IP, PDCL3, PDS5A, PDSS2, PDXDC1, PDZD8, PEAK1, PECR, PELO, PFKL, PGM3, PGPEP1, PGRMC1, PHAX, PHIP, PHLDB1, PI4KA, PI4KB, PITPNB, PITRM1, PKM, PKP3, PLCG1, PLEKHA2, PLEKHF2, PLEKHG3, PLEKHM2, PLS3, PMM2, POLD4, POLE3, POLE4, POLI, POLR1G, POLR1H, POLR2A, POLR3B, POLRMT, PPA2, PPIAL4C, PPIL4, PPL, PPM1A, PPP1CB, PPP1R12C, PPP1R37, PPP1R3D, PPP2R2A, PPP2R2D, PPP6C, PPP6R3, PRC1, PRDM2, PRDX5, PREX1, PRKDC, PRMT9, PRORP, PRPF4, PRPF40A, PRPF8, PRPS1, PRPSAP2, PRRC2B, PRSS23, PSIP1, PSMA4, PSMC1, PSMC4, PSMC6, PSMD1, PSMD12, PSMD13, PSMD4, PSME3, PSME3IP1, PTAR1, PTCD1, PTGES3, PTGR1, PTGR3, PTP4A2, PUS7, PUS7L, PYCR3, PYGB, R3HCC1L, RAB10, RAB19, RAB27B, RAB28, RAB31, RAB3GAP2, RABEP1, RAD21, RAD51C, RAF1, RALGAPA1, RANGAP1, RAPGEF1, RAPGEF6, RARS1, RASAL2, RBBP6, RBBP9, RBM4, RBM43, RBM5, RBM6, RBPJ, RCCD1, RESF1, REXO4, RGS3, RHBDD3, RIF1, RIOK3, RIOX1, RIPK2, RLIG1, RMP64, RNF10, RNF114, RNF169, RNF2, RNF213, RNGTT, RNH1, RNPC3, RPA1, RPL11, RPL27A, RPL32, RPLP0, RRP1, RRP12, RRP15, RSBN1, RSF1, RTCB, RTF1, RTF2, RUVBL1, S100A11, SAAL1, SACK1B, SAE1, SAMD12, SAMHD1, SART3, SBDS, SBF1, SBNO2, SCAF1, SCAF11, SCFD2, SCYL1, SDCBP, SDSL, SEC16A, SEC23IP, SEC24D, SEC31A, SEC61B, SEC61G, SECISBP2L, SEH1L, SENP6, SEPHS1, SF3A1, SF3A3, SGTA, SH3GL1, SH3RF1, SHB, SHC1, SHTN1, SIAH2, SKA3, SKIC3, SKP1, SLAIN2, SLC25A1, SLC39A6, SLC7A6OS, SLFN5, SMAD2, SMARCA2, SMC2, SMC4, SMC5, SMG9, SMPD4, SMURF2, SNAPC4, SNRPC, SNRPD2, SNTB2, SNW1, SNX12, SNX6, SP100, SPAG1, SPAG5, SPART, SPATS2L, SPDL1, SPG21, SPIDR, SPOUT1, SPTBN2, SRGAP2, SRRM2, SRRT, SRSF9, SS18L1, SSB, SSH3, SSNA1, SSRP1, STAP2, STEEP1, STK11IP, STK26, STRBP, STXBP2, STXBP3, SUGT1, SULT1A4, SULT2B1, SUPT5H, SWAP70, SYMPK, SYNCRIP, SYNE2, TAF6L, TANC1, TAP2, TARBP1, TARBP2, TARS2, TASOR, TASOR2, TATDN1, TAX1BP1, TBC1D1, TBC1D2, TBC1D23, TBC1D8B, TBC1D9B, TBCE, TBCEL, TBCK, TCEA1, TCF3, TCP1, TECPR2, TELO2, TEN1, TEPSIN, TES, TFAP2C, THAP12, TIMELESS, TIMM21, TMA16, TMCO6, TMEM131, TMEM209, TMEM219, TMEM259, TMEM54, TMX1, TNFRSF12A, TNIP1, TNPO1, TOB2, TOP2A, TP53BP1, TPD52L2, TPMT, TPX2, TRAP1, TRAPPC1, TRAPPC10, TRIM25, TRIM33, TRIP12, TRPS1, TSC1, TSLIG3C, TSR2, TTC1, TTI2, TUBG1, TUBGCP6, TUFT1, TUT7, TXLNG, TXNIP, TYK2, TYMS, TYSND1, U2AF2, UACA, UBA1, UBA2, UBAP1, UBE2M, UBE2O, UBE2V1, UBE2V2, UBE2W, UBE2Z, UBE3C, UBE4A, UBE4B, UBN1, UBR3, UBR4, UBR5, UBXN6, UHRF2, UIMC1, UMPS, UNC13B, UNC45A, UNK, URI1, USP32, USP36, USP8, USP9X, UVRAG, VAPA, VASN, VAV2, VCP, VDAC3, VEZT, VHL, VPS11, VPS13A, VPS13B, VPS26B, VPS28, VPS35, VPS51, WAC, WDFY3, WDR4, WDR81, WWC3, XIAP, XPOT, XRN2, YWHAQ, YWHAZ, YY1AP1, ZBTB11, ZBTB40, ZBTB43, ZC3H11A, ZC3H7B, ZC3HAV1, ZC3HC1, ZDHHC4, ZGPAT, ZHX3, ZKSCAN1, ZMIZ2, ZMYM3, ZMYND8, ZNF14, ZNF217, ZNF300, ZNF318, ZNF341, ZNF346, ZNF48, ZNF483, ZNF566, ZNF579, ZNF597, ZNF618, ZNF638, ZNF672, ZNF687, ZNF692, ZNF736, ZNF740, ZNF808, ZW10, ZZEF1
Column: 41467_2023_39268_MOESM10_ESM.xlsx-Liganded_Cys_LFQ_4-Gene_names
Caption: the previous study of DBIA56, a threshold of 4 was set in our analysis (**7**)  Supplementary Data 7

Genes (886): ABRACL, ACAA1, ACAA2, ACAD9, ACAT1, ACBD5, ACIN1, ACLY, ACOT7, ACOT9, ACSF3, ACTB, ACTG1, ACTN4, ACTR2, ACTR3, ACTR5, ADCY10, ADK, ADSS2, AFAP1, AGAP1, AGFG2, AGR2, AGR3, AHDC1, AHSG, AIMP2, AKAP1, AKAP8, AKAP8L, AKR1A1, ALDH16A1, ALDH18A1, ALDH5A1, ALDH6A1, ALDH7A1, ALDH9A1, ALDOA, ALG13, ALKBH5, ANAPC16, ANAPC5, ANAPC7, ANKHD1, AP1G2, APIP, APPL2, ARCN1, ARFGAP1, ARFGAP2, ARHGAP12, ARHGAP17, ARID2, ARL2BP, ARL3, ARL6IP4, ARMC8, ARMCX3, ARPC3, ARRB2, ASMTL, ATAD2, ATIC, ATOX1, ATP5F1A, ATP5F1C, ATP5MF, ATP6V1A, ATP6V1B2, ATP6V1G1, ATPAF1, ATXN7L3B, BAG3, BAZ1B, BCAP29, BCAS1, BCAS2, BIRC2, BLOC1S5, BOLA1, BOP1, BORCS7, BPNT1, BRCC3, BRK1, BUB3, C18orf21, C1orf35, C5orf24, C8orf82, CACUL1, CAD, CALR, CAMK2G, CAND1, CAP1, CAPZB, CAST, CBS, CBX3, CBX4, CBX5, CCAR2, CCDC117, CCDC25, CCDC6, CCDC9, CCN2, CCND3, CCNT1, CCT2, CCT3, CCT4, CCT5, CCT7, CCT8, CDC42, CDC5L, CDK5RAP3, CELF1, CELSR2, CENPB, CFL1, CHLSN, CHRAC1, CISD2, CKAP4, CLASP2, CLIC1, CLIC3, CLIC4, CLIC5, CLPB, CLTC, CLUH, CMBL, CMTR1, CNBP, CNDP2, CNN2, CNOT10, COASY, COPG1, COPS6, COQ3, COQ8B, CORO1C, COXFA4, CPNE1, CPSF6, CPT1A, CRABP2, CREB1, CS, CSE1L, CSTB, CSTF2, CSTF2T, CTBP1, CTNND1, CTNND2, CTSB, CTSD, CTTN, CUL2, DARS1, DCTN4, DCXR, DDA1, DDX17, DDX39A, DDX39B, DDX6, DECR1, DECR2, DENND4C, DENR, DERA, DHCR7, DHRS13, DHTKD1, DHX32, DHX36, DHX9, DIAPH1, DLD, DNAJC7, DNM1L, DNM2, DNMT1, DNPEP, DOCK6, DPF2, DPM3, DPP9, DSN1, DSP, DSTN, DTYMK, DYNC1H1, DYNC2H1, ECHS1, ECT2, EDC3, EDC4, EEF1A2, EEF1G, EEF2, EEFSEC, EEIG1, EFHD1, EFNB1, EIF2D, EIF3A, EIF3J, EIF4A1, EIF4E, EIF4EBP1, EIF4G1, ELAVL1, ENOSF1, ENY2, EP400, EPC1, EPCAM, EPPK1, ERCC2, ERMP1, ERO1A, ERP44, ESYT2, ETF1, ETFA, ETFB, ETHE1, EZH2, FAM120A, FAM120C, FARSA, FARSB, FASN, FASTKD4, FBL, FGFR1OP2, FH, FLNA, FLNB, FLRT2, FN3KRP, FOXA1, FOXK1, FTSJ3, FUBP1, FXR1, G3BP1, G6PD, GADD45GIP1, GALK1, GAPDH, GART, GCN1, GDPD3, GEMIN4, GEMIN5, GET4, GLCCI1, GLRX5, GMDS, GMEB2, GMFB, GMPPA, GMPR2, GMPS, GNA13, GNB2, GNL3, GOLGA2, GOLGA3, GON4L, GPD2, GRHL2, GRPEL1, GRSF1, GSE1, GSR, GSTK1, GSTM3, GSTO1, GTF2I, GTF3C1, GTF3C3, GTF3C5, GYS1, H3-3A, HACL2, HADH, HADHA, HADHB, HCCS, HDGFL2, HEATR6, HGH1, HIGD2A, HIP1, HIP1R, HK1, HMCES, HMGCL, HMOX2, HNRNPA1, HNRNPA3, HNRNPF, HNRNPH1, HNRNPH2, HNRNPK, HNRNPL, HNRNPM, HNRNPU, HNRNPUL2, HPRT1, HSD17B10, HSD17B4, HSDL2, HSPA8, HSPA9, HSPD1, HSPH1, HTATIP2, HTATSF1, HUS1, HUWE1, IARS1, IDH2, IDH3G, IGFBP4, IKBKG, IMPDH2, INF2, INTS10, IP6K1, IPO4, IPO5, IQGAP1, IRF2BPL, IRS1, ITGB4, IWS1, JUP, KDM3B, KDM6A, KIN, KNOP1, KPNB1, L2HGDH, LAGE3, LANCL2, LARP1, LAS1L, LASP1, LGALS1, LGMN, LIG1, LIN7C, LLGL2, LMF2, LMNA, LRPPRC, LRRC47, LRRC59, LTBR, LYPLA2, MACROD1, MAP2K3, MARCKSL1, MATR3, MCCC1, MCCC2, MCM3, MCM3AP, MCM5, MDH2, MED17, MED19, MED29, MED30, MED31, METAP1, MGMT, MGST1, MIDEAS, MIF, MISP, MKI67, MLPH, MMS19, MPC2, MPG, MRFAP1, MRGBP, MROH1, MRPL10, MRPL14, MRPL33, MRPL44, MRPS12, MRPS14, MRPS16, MRPS18A, MRPS18C, MSRB2, MTA2, MTHFD1, MTHFD1L, MTMR12, MTPN, MVD, MYBBP1A, MYH9, MYL6, MYO19, MYO1C, MYO5C, NAA10, NAA15, NADSYN1, NAIF1, NAMPT, NAP1L4, NAPA, NASP, NBEAL2, NBN, NCOR2, NDFIP1, NDUFA2, NDUFA7, NDUFAF4, NELFB, NFIC, NFKB1, NHERF1, NHP2, NHSL3, NIT2, NKRF, NME3, NMNAT1, NMRAL1, NOC2L, NONO, NOP10, NOP16, NOP56, NOP58, NOSIP, NPM1, NR2C2AP, NSDHL, NSF, NT5DC1, NTMT1, NTPCR, NUBP1, NUBP2, NUDCD1, NUDCD2, NUDT8, NUMA1, NUP153, NUP160, NUP188, NUP214, NUP62, OGA, OGDH, OPA1, ORC5, OSBPL10, OTUB1, OXR1, PABPC1, PAFAH1B3, PAICS, PANK4, PAPSS2, PARD6B, PARK7, PAXX, PBK, PC, PCBP1, PCF11, PCIF1, PCK2, PCMT1, PDCD6IP, PDS5A, PDXDC1, PELO, PELP1, PES1, PFAS, PFKL, PFKP, PFN1, PGAM5, PGLS, PGM3, PGP, PGPEP1, PHF5A, PHGDH, PI4KA, PI4KB, PIK3C2A, PIK3IP1, PIN1, PISD, PKM, PKP4, PLEKHA6, PLIN3, PLPP6, PMF1, PODXL, POLE, POLE3, POLE4, POLR2A, POTEI, PPA2, PPCDC, PPIA, PPM1B, PPM1G, PPP2R1A, PPP5C, PRDX1, PRDX3, PRDX4, PRDX5, PRDX6, PREB, PREX1, PRKAR1A, PRKCD, PRKDC, PRMT1, PRMT3, PRORP, PROSER2, PRPF19, PRPF38B, PRPF8, PRPSAP2, PSMA7, PSMB7, PSMC1, PSMC2, PSMC4, PSMC5, PSMC6, PSMD10, PSMD14, PSMD3, PSMD4, PSMD6, PSMD7, PSME1, PSME2, PSME3, PSMF1, PSMG1, PTBP1, PTGES3, PTP4A2, PTPA, PTPN1, PTPN2, PURA, PURB, PXN, PYCARD, PYCR3, QRFPR, RAB27B, RABEP2, RACGAP1, RACK1, RAN, RANBP1, RANBP10, RANGAP1, RAP2C, RARS1, RBBP7, RBFA, RBM17, RBMXL1, RBSN, RECQL, REEP5, REXO4, RFC2, RFC3, RFC5, RHOC, RMDN3, RNASET2, RNF114, RNF40, RNF7, RPE, RPL10, RPL10A, RPL11, RPL12, RPL14, RPL15, RPL17, RPL18, RPL18A, RPL21, RPL23, RPL24, RPL27A, RPL28, RPL3, RPL30, RPL32, RPL34, RPL36, RPL4, RPL6, RPL7, RPL7A, RPL8, RPL9, RPLP1, RPN1, RPP25, RPP30, RPRD1A, RPRD1B, RPS11, RPS12, RPS16, RPS17, RPS2, RPS20, RPS21, RPS25, RPS27A, RPS28, RPS29, RPS3, RPS3A, RPS4X, RPS5, RPS6, RPS8, RPS9, RPSA, RRAGC, RRBP1, RRP12, RRS1, RSRC2, RTEL1, RTF2, RTN3, RTN4, RTRAF, RUVBL1, S100A10, S100A11, S100A14, S100P, SACK1B, SAP30, SART1, SCAF11, SCLY, SCP2, SDHA, SDHAF2, SDSL, SEC13, SEC16A, SEC22A, SEC61B, SEC61G, SEPHS2, SERBP1, SERPINH1, SF3A1, SFN, SH3GLB2, SHMT1, SHMT2, SIN3B, SIRT2, SKP1, SLC12A9, SLC1A5, SLC25A1, SLC25A10, SLC25A13, SLC25A24, SLC25A5, SLC4A1AP, SLC7A1, SLC7A2, SMAD2, SMC2, SMNDC1, SNRNP200, SNRNP70, SNRPC, SNRPD2, SNU13, SNX1, SNX12, SNX27, SNX3, SON, SORD, SPAG7, SPCS2, SPOUT1, SPR, SPTBN2, SPTLC1, SPTLC2, SPTSSB, SREK1, SRP68, SRP9, SRPRA, SRPRB, SRRM2, SRRT, SRSF1, SRSF9, SSBP2, SSBP3, SSBP4, STARD10, STK10, STK38, STRN, STUB1, STX16, SUGT1, SUN1, SUPT5H, SURF6, SVIL, SYNE2, TAF10, TAF12, TAF6, TASOR, TASP1, TBC1D10A, TBC1D15, TBC1D2, TBC1D4, TBC1D9B, TBCC, TBL2, TCEAL3, TCF25, TCOF1, TCP1, TDRKH, TEP1, TEPSIN, TFAP2C, THAP11, THEM6, THNSL1, THOC3, THOC6, THOC7, THUMPD1, THUMPD3, TIPRL, TJP2, TK1, TKFC, TLN1, TMA16, TMEM209, TMPO, TNFRSF4, TOM1L2, TOMM40, TOP1, TOPBP1, TPI1, TRAFD1, TRAP1, TRAPPC5, TRAPPC6B, TRIM33, TRIP6, TRMT10A, TSFM, TSN, TSPO, TUBA1C, TUBB6, TUBGCP3, TUFM, TUFT1, TXN, TXNDC17, TXNDC5, U2AF2, U2SURP, UBA2, UBA52, UBA6, UBE2L3, UBE2N, UBE2O, UBE3A, UBE4A, UBN1, UBR4, UBR5, UBR7, UBTF, UBXN4, UGDH, UIMC1, UNC45A, UNC93B1, UQCRC2, USP10, USP3, USP30, USP7, USP8, VAPA, VASP, VBP1, VDAC2, VDAC3, VEZF1, VMA12, VMP1, VPS26B, WAC, WASF2, WASL, WDFY1, WDR18, WDR37, WDR4, WDR45B, XPC, XPO1, XPOT, XRCC5, YWHAG, YWHAH, YWHAQ, ZC3HAV1, ZDHHC18, ZFPL1, ZGPAT, ZMYM2, ZNF101, ZNF185, ZNF217, ZNF326, ZNF346, ZNF668, ZNF687, ZNF740, ZNF844, ZSCAN31, ZZEF1
Column: 41467_2023_39268_MOESM5_ESM.xlsx-IAA_mod_C-Gene_Names
Caption: in all the triplicate samples (average numbers with modifications by NAIA-5 and IAA are 5**2**)  Supplementary Data 2

Genes (886): ABRACL, ACAA1, ACAA2, ACAD9, ACAT1, ACBD5, ACIN1, ACLY, ACOT7, ACOT9, ACSF3, ACTB, ACTG1, ACTN4, ACTR2, ACTR3, ACTR5, ADCY10, ADK, ADSS2, AFAP1, AGAP1, AGFG2, AGR2, AGR3, AHDC1, AIMP2, AKAP1, AKAP8, AKAP8L, AKR1A1, ALDH16A1, ALDH18A1, ALDH5A1, ALDH6A1, ALDH7A1, ALDH9A1, ALDOA, ALG13, ALKBH5, ANAPC16, ANAPC5, ANAPC7, ANKHD1, AP1G2, APIP, APPL2, ARCN1, ARFGAP1, ARFGAP2, ARHGAP12, ARHGAP17, ARID2, ARL2BP, ARL3, ARL6IP4, ARMC8, ARMCX3, ARPC3, ARRB2, ASMTL, ATAD2, ATIC, ATOX1, ATP5F1A, ATP5F1C, ATP5MF, ATP6V1A, ATP6V1B2, ATP6V1G1, ATPAF1, ATXN7L3B, BAG3, BAZ1B, BCAP29, BCAS1, BCAS2, BIRC2, BLOC1S5, BOLA1, BOP1, BORCS7, BPNT1, BRCC3, BRK1, BUB3, C18orf21, C1orf35, C5orf24, C8orf82, CACUL1, CAD, CALR, CAMK2G, CAND1, CAP1, CAPZB, CAST, CBS, CBX3, CBX4, CBX5, CCAR2, CCDC117, CCDC25, CCDC6, CCDC9, CCN2, CCND3, CCNT1, CCT2, CCT3, CCT4, CCT5, CCT7, CCT8, CDC42, CDC5L, CDK5RAP3, CELF1, CELSR2, CENPB, CFL1, CHLSN, CHRAC1, CISD2, CKAP4, CLASP2, CLIC1, CLIC3, CLIC4, CLIC5, CLPB, CLTC, CLUH, CMBL, CMTR1, CNBP, CNDP2, CNN2, CNOT10, COASY, COPG1, COPS6, COQ3, COQ8B, CORO1C, COXFA4, CPNE1, CPSF6, CPT1A, CRABP2, CREB1, CS, CSE1L, CSTB, CSTF2, CSTF2T, CTBP1, CTNND1, CTNND2, CTSB, CTSD, CTTN, CUL2, DARS1, DCTN4, DCXR, DDA1, DDX17, DDX39A, DDX39B, DDX6, DECR1, DECR2, DENND4C, DENR, DERA, DHCR7, DHRS13, DHTKD1, DHX32, DHX36, DHX9, DIAPH1, DLD, DNAJC7, DNM1L, DNM2, DNMT1, DNPEP, DOCK6, DPF2, DPM3, DPP9, DSN1, DSP, DSTN, DTYMK, DYNC1H1, DYNC2H1, ECHS1, ECT2, EDC3, EDC4, EEF1A2, EEF1G, EEF2, EEFSEC, EEIG1, EFHD1, EFNB1, EIF2D, EIF3A, EIF3J, EIF4A1, EIF4E, EIF4EBP1, EIF4G1, ELAVL1, ENOSF1, ENY2, EP400, EPC1, EPCAM, EPPK1, ERCC2, ERMP1, ERO1A, ERP44, ESYT2, ETF1, ETFA, ETFB, ETHE1, EZH2, FAM120A, FAM120C, FARSA, FARSB, FASN, FASTKD4, FBL, FGFR1OP2, FH, FLNA, FLNB, FLRT2, FN3KRP, FOXA1, FOXK1, FTSJ3, FUBP1, FXR1, G3BP1, G6PD, GADD45GIP1, GALK1, GAPDH, GART, GCN1, GDPD3, GEMIN4, GEMIN5, GET4, GLCCI1, GLRX5, GMDS, GMEB2, GMFB, GMPPA, GMPR2, GMPS, GNA13, GNB2, GNL3, GOLGA2, GOLGA3, GON4L, GPD2, GRHL2, GRPEL1, GRSF1, GSE1, GSR, GSTK1, GSTM3, GSTO1, GTF2I, GTF3C1, GTF3C3, GTF3C5, GYS1, H3-3A, HACL2, HADH, HADHA, HADHB, HCCS, HDGFL2, HEATR6, HGH1, HIGD2A, HIP1, HIP1R, HK1, HMCES, HMGCL, HMOX2, HNRNPA1, HNRNPA3, HNRNPF, HNRNPH1, HNRNPH2, HNRNPK, HNRNPL, HNRNPM, HNRNPU, HNRNPUL2, HPRT1, HSD17B10, HSD17B4, HSDL2, HSPA8, HSPA9, HSPD1, HSPH1, HTATIP2, HTATSF1, HUS1, HUWE1, IARS1, IDH2, IDH3G, IGFBP4, IKBKG, IMPDH2, INF2, INTS10, IP6K1, IPO4, IPO5, IQGAP1, IRF2BPL, IRS1, ITGB4, IWS1, JUP, KDM3B, KDM6A, KIN, KNOP1, KPNB1, L2HGDH, LAGE3, LANCL2, LARP1, LAS1L, LASP1, LGALS1, LGMN, LIG1, LIN7C, LLGL2, LMF2, LMNA, LRPPRC, LRRC47, LRRC59, LTBR, LYPLA2, MACROD1, MAP2K3, MARCKSL1, MATR3, MCCC1, MCCC2, MCM3, MCM3AP, MCM5, MDH2, MED17, MED19, MED29, MED30, MED31, METAP1, MGMT, MGST1, MIDEAS, MIF, MISP, MKI67, MLPH, MMS19, MPC2, MPG, MRFAP1, MRGBP, MROH1, MRPL10, MRPL14, MRPL33, MRPL44, MRPS12, MRPS14, MRPS16, MRPS18A, MRPS18C, MSRB2, MTA2, MTHFD1, MTHFD1L, MTMR12, MTPN, MVD, MYBBP1A, MYH9, MYL6, MYO19, MYO1C, MYO5C, NAA10, NAA15, NADSYN1, NAIF1, NAMPT, NAP1L4, NAPA, NASP, NBEAL2, NBN, NCOR2, NDFIP1, NDUFA2, NDUFA7, NDUFAF4, NELFB, NFIC, NFKB1, NHERF1, NHP2, NHSL3, NIT2, NKRF, NME3, NMNAT1, NMRAL1, NOC2L, NONO, NOP10, NOP16, NOP56, NOP58, NOSIP, NPM1, NR2C2AP, NSDHL, NSF, NT5DC1, NTMT1, NTPCR, NUBP1, NUBP2, NUDCD1, NUDCD2, NUDT8, NUMA1, NUP153, NUP160, NUP188, NUP214, NUP62, OGA, OGDH, OPA1, ORC5, OSBPL10, OTUB1, OXR1, PABPC4, PAFAH1B3, PAICS, PANK4, PAPSS2, PARD6B, PARK7, PAXX, PBK, PC, PCBP1, PCBP2, PCF11, PCIF1, PCK2, PCMT1, PDCD6IP, PDS5A, PDXDC1, PELO, PELP1, PES1, PFAS, PFKL, PFKP, PFN1, PGAM5, PGLS, PGM3, PGP, PGPEP1, PHF5A, PHGDH, PI4KA, PI4KB, PIK3C2A, PIK3IP1, PIN1, PISD, PKM, PKP4, PLEKHA6, PLIN3, PLPP6, PMF1, PODXL, POLE, POLE3, POLE4, POLR2A, POTEI, PPA2, PPCDC, PPIA, PPM1B, PPM1G, PPP2R1A, PPP5C, PRDX1, PRDX3, PRDX4, PRDX5, PRDX6, PREB, PREX1, PRKAR1A, PRKCD, PRKDC, PRMT1, PRMT3, PRORP, PROSER2, PRPF19, PRPF38B, PRPF8, PRPSAP2, PSMA7, PSMB7, PSMC1, PSMC2, PSMC4, PSMC5, PSMC6, PSMD10, PSMD14, PSMD3, PSMD4, PSMD6, PSMD7, PSME1, PSME2, PSME3, PSMF1, PSMG1, PTBP1, PTGES3, PTP4A2, PTPA, PTPN1, PTPN2, PURA, PURB, PXN, PYCARD, PYCR3, QRFPR, RAB27B, RABEP2, RACGAP1, RACK1, RAN, RANBP1, RANBP10, RANGAP1, RAP2C, RARS1, RBBP7, RBFA, RBM17, RBMXL1, RBSN, RECQL, REEP5, REXO4, RFC2, RFC3, RFC5, RHOC, RMDN3, RNASET2, RNF114, RNF40, RNF7, RPE, RPL10, RPL10A, RPL11, RPL12, RPL14, RPL15, RPL17, RPL18, RPL18A, RPL21, RPL23, RPL24, RPL27A, RPL28, RPL3, RPL30, RPL32, RPL34, RPL36, RPL4, RPL6, RPL7, RPL7A, RPL8, RPL9, RPLP1, RPN1, RPP25, RPP30, RPRD1A, RPRD1B, RPS11, RPS12, RPS16, RPS17, RPS2, RPS20, RPS21, RPS25, RPS27A, RPS28, RPS29, RPS3, RPS3A, RPS4X, RPS5, RPS6, RPS8, RPS9, RPSA, RRAGC, RRBP1, RRP12, RRS1, RSRC2, RTEL1, RTF2, RTN3, RTN4, RTRAF, RUVBL1, S100A10, S100A11, S100A14, S100P, SACK1B, SAP30, SART1, SCAF11, SCLY, SCP2, SDHA, SDHAF2, SDSL, SEC13, SEC16A, SEC22A, SEC61B, SEC61G, SEPHS2, SERBP1, SERPINH1, SF3A1, SFN, SH3GLB2, SHMT1, SHMT2, SIN3B, SIRT2, SKP1, SLC12A9, SLC1A5, SLC25A1, SLC25A10, SLC25A13, SLC25A24, SLC25A5, SLC4A1AP, SLC7A1, SLC7A2, SMAD2, SMC2, SMNDC1, SNRNP200, SNRNP70, SNRPC, SNRPD2, SNU13, SNX1, SNX12, SNX27, SNX3, SON, SORD, SPAG7, SPCS2, SPOUT1, SPR, SPTBN2, SPTLC1, SPTLC2, SPTSSB, SREK1, SRP68, SRP9, SRPRA, SRPRB, SRRM2, SRRT, SRSF1, SRSF9, SSBP2, SSBP3, SSBP4, STARD10, STK10, STK38, STRN, STUB1, STX16, SUGT1, SUN1, SUPT5H, SURF6, SVIL, SYNE2, TAF10, TAF12, TAF6, TASOR, TASP1, TBC1D10A, TBC1D15, TBC1D2, TBC1D4, TBC1D9B, TBCC, TBL2, TCEAL3, TCF25, TCOF1, TCP1, TDRKH, TEP1, TEPSIN, TFAP2C, THAP11, THEM6, THNSL1, THOC3, THOC6, THOC7, THUMPD1, THUMPD3, TIPRL, TJP2, TK1, TKFC, TLN1, TMA16, TMEM209, TMPO, TNFRSF4, TOM1L2, TOMM40, TOP1, TOPBP1, TPI1, TRAFD1, TRAP1, TRAPPC5, TRAPPC6B, TRIM33, TRIP6, TRMT10A, TSFM, TSN, TSPO, TUBA1C, TUBB6, TUBGCP3, TUFM, TUFT1, TXN, TXNDC17, TXNDC5, U2AF2, U2SURP, UBA2, UBA52, UBA6, UBE2L3, UBE2N, UBE2O, UBE3A, UBE4A, UBN1, UBR4, UBR5, UBR7, UBTF, UBXN4, UGDH, UIMC1, UNC45A, UNC93B1, UQCRC2, USP10, USP3, USP30, USP7, USP8, VAPA, VASP, VBP1, VDAC2, VDAC3, VEZF1, VMA12, VMP1, VPS26B, WAC, WASF2, WASL, WDFY1, WDR18, WDR37, WDR4, WDR45B, XPC, XPO1, XPOT, XRCC5, YWHAG, YWHAH, YWHAQ, ZC3HAV1, ZDHHC18, ZFPL1, ZGPAT, ZMYM2, ZNF101, ZNF185, ZNF217, ZNF326, ZNF346, ZNF668, ZNF687, ZNF740, ZNF844, ZSCAN31, ZZEF1
Column: 41467_2023_39268_MOESM5_ESM.xlsx-IAA_Site_of_mod_on_proteins-Gene_names
Caption: in all the triplicate samples (average numbers with modifications by NAIA-5 and IAA are 5**2**)  Supplementary Data 2

Paper: PMC10272157 (part 3 of 4)
